Paper: PMC11408818
Source: Rummagene, which extracts columns of genes from supplementary tables. Genes are given as human symbols even where the study used another organism, and not in the table's order.

Column: mmc1.docx-2-Wild_Type_2; mmc1.docx-2-Mutant_Residues_2
Genes (5): PRKDC, ATM, EGFR, CHKA, PRRT2
